Paper: PMC12008940
Source: Rummagene, which extracts columns of genes from supplementary tables. Genes are given as human symbols even where the study used another organism, and not in the table's order.

Column: 13287_2025_4295_MOESM4_ESM.docx-0-Human_genes
Genes (24): ADAM28 AMY1A AQP5 BMF BPIFA2 CDH1 CDKN1A CDKN2A GAPDH ID3 KLF4 KRT14 KRT19 KRT5 KRT7 MMP10 MUC5B MYB POU5F1 SOX2 SOX9 TAGLN TENM2 VIM

Column: 13287_2025_4295_MOESM4_ESM.docx-1-Mouse_genes
Genes (7): AQP5 BAX BCL2 CASP3 CDKN1A FAS GAPDH

Column: 13287_2025_4295_MOESM4_ESM.docx-2-Antigen
Genes (10): ALCAM CD34 CD44 DPP4 ITGA6 ITGB1 KIT MCAM PECAM1 THY1
